Paper: PMC12627331
Source: Rummagene, which extracts columns of genes from supplementary tables. Genes are given as human symbols even where the study used another organism, and not in the table's order.

Column: main.nxml-Table_1-ProteinSymbol
Genes (8): ATP5F1E, ATP6V1E1, COX6C, NDUFA6, NDUFAB1, NDUFB4, PPA2, UQCRQ

Column: main.nxml-Table_2-ProteinSymbol
Genes (5): ACAA2, DECR1, ECI1, ECI2, HADHA

Column: main.nxml-Table_3-ProteinSymbol
Genes (6): ALDOA, DLAT, DLD, PDHX, PGAM1, PGAM2
